Gene lists read by software from the paper's tables and supplementary files (Rummagene). Names were converted to human gene symbols, whatever the organism studied; row order is not kept.

Genes (10): TYROBP, CYBA, CORO1A, STAT4, ITGAM, GAPDH, NCKAP1L, IRF8, TREM2, TGM2
Column: 12035_2025_Article_5512.nxml-Table_2-Gene

Paper: PMC12664847
